Paper: PMC11814170
Gene lists read by software from the paper's tables and supplementary files (Rummagene). Names were converted to human gene symbols, whatever the organism studied; row order is not kept.

Column: Table1.xlsx-Supplementary_Table_1-Supplementary_Table_1_Gene_list
Genes (1375): A2M, ABCC4, ACKR1, ACKR2, ACKR3, ACKR4, ACO1, ACTA1, ACTG1, ACVR1B, ACVR1C, ACVR2A, ACVR2B, ACVRL1, ADA2, ADAR, ADCYAP1R1, ADIPOQ, ADIPOR1, ADIPOR2, ADM, ADM2, ADRB1, ADRB2, ADRM1, AEN, AGER, AGRP, AGT, AGTR1, AGTR2, AHNAK, AIMP1, AKT1, AKT2, AKT3, ALB, AMBN, AMELX, AMH, AMHR2, ANGPT1, ANGPT4, ANGPTL1, ANGPTL2, ANGPTL3, ANGPTL4, ANGPTL5, ANGPTL6, ANGPTL7, ANOS1, ANXA6, AP3B1, APLN, APLNR, APOBEC3A, APOBEC3C, APOBEC3F, APOBEC3G, APOBEC3H, APOD, APOH, APOM, AQP9, AR, ARAF, AREG, ARG2, ARRB1, ARTN, AVP, AVPR1A, AVPR1B, AVPR2, AZGP1, AZU1, B2M, BACH2, BCL10, BCL3, BDNF, BECN1, BID, BIRC5, BLNK, BMP1, BMP10, BMP15, BMP2, BMP3, BMP4, BMP5, BMP6, BMP7, BMP8A, BMP8B, BMPR1A, BMPR1B, BMPR2, BPHL, BPI, BPIFA1, BPIFA2, BPIFA3, BPIFB1, BPIFB2, BPIFB3, BPIFB4, BPIFB6, BPIFC, BRAF, BRD8, BST2, BTC, BTK, C3, C3AR1, C5, C5AR1, C5AR2, C8G, CACYBP, CALCA, CALCB, CALCR, CALCRL, CALR, CAMP, CANX, CARD11, CASP3, CAT, CBL, CBLB, CBLC, CCK, CCL1, CCL11, CCL13, CCL14, CCL15, CCL16, CCL17, CCL18, CCL19, CCL2, CCL20, CCL21, CCL22, CCL23, CCL24, CCL25, CCL26, CCL27, CCL28, CCL3, CCL3L1, CCL3L3, CCL4, CCL4L1, CCL4L2, CCL5, CCL7, CCL8, CCN1, CCN2, CCN3, CCR1, CCR10, CCR3, CCR4, CCR5, CCR6, CCR7, CCR8, CCR9, CCRL2, CD14, CD19, CD1A, CD1B, CD1C, CD1D, CD1E, CD209, CD22, CD244, CD247, CD28, CD320, CD3D, CD3E, CD3G, CD4, CD40, CD40LG, CD48, CD70, CD72, CD74, CD79A, CD79B, CD81, CD86, CD8A, CD8B, CDC42, CDH1, CDK4, CDNF, CELA1, CER1, CETP, CGA, CGB1, CGB2, CGB3, CGB5, CGB7, CGB8, CHGA, CHGB, CHIT1, CHP1, CHP2, CHUK, CIITA, CKLF, CLCF1, CLDN4, CLEC11A, CLEC4M, CMA1, CMKLR1, CMTM1, CMTM2, CMTM3, CMTM4, CMTM5, CMTM6, CMTM7, CMTM8, CNTF, CNTFR, COLEC10, COLEC12, CORT, CR2, CRABP1, CRABP2, CREB1, CRH, CRHR1, CRHR2, CRIM1, CRIPTO, CRIPTO3, CRLF1, CRLF2, CRLF3, CRP, CSF1, CSF1R, CSF2, CSF2RA, CSF2RB, CSF3, CSF3R, CSH1, CSH2, CSHL1, CSK, CSPG5, CSRP1, CST4, CTF1, CTLA4, CTSB, CTSE, CTSG, CTSL, CTSS, CX3CL1, CX3CR1, CXCL1, CXCL10, CXCL11, CXCL12, CXCL13, CXCL14, CXCL16, CXCL17, CXCL2, CXCL3, CXCL5, CXCL6, CXCL8, CXCL9, CXCR1, CXCR2, CXCR3, CXCR4, CXCR5, CXCR6, CYBB, CYLD, CYSLTR1, CYSLTR2, DAXX, DCD, DCK, DDX17, DEFA1, DEFA1B, DEFA3, DEFA4, DEFA5, DEFA6, DEFB1, DEFB103A, DEFB103B, DEFB104A, DEFB104B, DEFB105A, DEFB105B, DEFB106A, DEFB106B, DEFB107A, DEFB107B, DEFB108B, DEFB110, DEFB112, DEFB113, DEFB114, DEFB115, DEFB116, DEFB118, DEFB119, DEFB121, DEFB123, DEFB124, DEFB125, DEFB126, DEFB127, DEFB128, DEFB129, DEFB130A, DEFB130B, DEFB131A, DEFB131B, DEFB132, DEFB134, DEFB135, DEFB136, DEFB4A, DEFB4B, DES, DHX58, DKK1, DLL4, DMBT1, DUOX1, DUOX2, EBI3, ECD, ECPAS, EDN1, EDN2, EDN3, EDNRA, EDNRB, EED, EGF, EGFR, EIF2AK2, ELANE, ELAVL1, ELN, ENDOU, ENG, EPGN, EPO, EPOR, EPPIN, ERAP1, ERAP2, EREG, ESM1, ESR1, ESR2, ESRRA, ESRRB, ESRRG, F2R, F2RL1, FABP12, FABP2, FABP3, FABP4, FABP5, FABP6, FABP7, FABP9, FAM3B, FAM3C, FAM3D, FAS, FASLG, FCER1G, FCGR2B, FCGR3A, FCGR3B, FCGRT, FCN2, FGA, FGF1, FGF10, FGF11, FGF12, FGF13, FGF14, FGF16, FGF17, FGF18, FGF19, FGF2, FGF20, FGF21, FGF22, FGF23, FGF3, FGF4, FGF5, FGF6, FGF7, FGF8, FGF9, FGFR1, FGFR2, FGFR3, FGFR4, FGFRL1, FGR, FIGNL2, FLT1, FLT3, FLT3LG, FLT4, FOS, FPR1, FPR2, FSHB, FSHR, FURIN, FYN, GAL, GALP, GALR2, GALR3, GAST, GBP2, GCG, GCGR, GDF1, GDF10, GDF11, GDF15, GDF2, GDF3, GDF5, GDF6, GDF7, GDF9, GDNF, GFAP, GH1, GH2, GHR, GHRH, GHRHR, GHRL, GHSR, GIP, GIPR, GKN1, GLP1R, GLP2R, GMFB, GMFG, GNAI1, GNLY, GNRH1, GNRH2, GNRHR, GPER1, GPHA2, GPHB5, GPI, GPR17, GPR32, GPR33, GRAP2, GRB2, GREM1, GREM2, GRK2, GRN, GRP, GSK3B, GUCA2A, GZMB, HAMP, HBEGF, HCK, HCST, HDAC1, HDGF, HDGFL3, HFE, HGF, HJV, HLA-A, HLA-B, HLA-C, HLA-DMA, HLA-DMB, HLA-DOA, HLA-DOB, HLA-DPA1, HLA-DPB1, HLA-DQA1, HLA-DQA2, HLA-DQB1, HLA-DRA, HLA-DRB1, HLA-DRB3, HLA-DRB4, HLA-DRB5, HLA-E, HLA-F, HLA-G, HMGB1, HMOX1, HNF4A, HNF4G, HRAS, HRG, HSP90AA1, HSP90AB1, HSPA1A, HSPA1B, HSPA1L, HSPA2, HSPA4, HSPA5, HSPA6, HSPA8, HTN1, HTN3, HTR1A, HTR3A, HTR3B, HTR3C, HTR3D, HTR3E, IAPP, ICAM1, ICAM2, ICOS, IDO1, IFI30, IFIH1, IFITM1, IFNA1, IFNA10, IFNA13, IFNA14, IFNA16, IFNA17, IFNA2, IFNA21, IFNA4, IFNA5, IFNA6, IFNA7, IFNA8, IFNAR1, IFNAR2, IFNB1, IFNE, IFNG, IFNGR1, IFNGR2, IFNK, IFNL1, IFNL2, IFNL3, IFNLR1, IFNW1, IGF1, IGF1R, IGF2, IGF2R, IGH, IGK, IGL, IKBKB, IKBKE, IKBKG, IL10, IL10RA, IL10RB, IL11, IL11RA, IL12A, IL12B, IL12RB1, IL12RB2, IL13, IL13RA1, IL13RA2, IL15, IL15RA, IL16, IL17A, IL17B, IL17C, IL17D, IL17F, IL17RA, IL17RB, IL17RC, IL17RD, IL17RE, IL18, IL18R1, IL18RAP, IL19, IL1A, IL1B, IL1R1, IL1R2, IL1RAP, IL1RN, IL2, IL20, IL20RA, IL20RB, IL21, IL21R, IL22, IL22RA1, IL22RA2, IL23A, IL23R, IL24, IL25, IL26, IL27, IL27RA, IL2RA, IL2RB, IL2RG, IL3, IL31, IL31RA, IL32, IL33, IL33R, IL34, IL36A, IL36B, IL36G, IL36R, IL36RN, IL37, IL38, IL3RA, IL4, IL4R, IL5, IL5RA, IL6, IL6R, IL6ST, IL7, IL7R, IL9, IL9R, ILK, INHA, INHBA, INHBB, INHBC, INHBE, INPP5D, INS, INS-IGF2, INSL3, INSL4, INSL5, INSL6, INSR, IREB2, IRF1, IRF3, IRF5, IRF7, IRF9, ISG15, ISG20, ISG20L2, ITGAL, ITGAV, ITGB2, ITK, JAG1, JAG2, JAK1, JAK2, JUN, JUND, KCNH2, KDR, KIR2DL1, KIR2DL2, KIR2DL3, KIR2DL4, KIR2DL5A, KIR2DS1, KIR2DS3, KIR2DS4, KIR2DS5, KIR3DL1, KIR3DL2, KIR3DL3, KITLG, KL, KLKB1, KLRC1, KLRC2, KLRC3, KLRC4, KLRD1, KLRK1, KNG1, KRAS, LACRT, LALBA, LANCL1, LAT, LBP, LCK, LCN1, LCN10, LCN12, LCN15, LCN2, LCN6, LCN8, LCN9, LCNL1, LCP2, LEAP2, LECT2, LEFTY1, LEFTY2, LEP, LEPR, LGMN, LGR4, LGR5, LGR6, LHB, LHCGR, LIF, LIFR, LILRB3, LIMS1, LMBR1, LMBR1L, LOC102723407, LOC102724971, LPA, LRP1, LRSAM1, LTA, LTB, LTB4R, LTB4R2, LTBP1, LTBP2, LTBP3, LTBP4, LTBR, LTF, LYN, LYZ, MALT1, MANF, MAP2K1, MAP2K2, MAP3K14, MAP3K8, MAPK1, MAPK14, MAPK3, MAPK8, MAPT, MARCO, MASP1, MASP2, MAVS, MBL2, MC1R, MC2R, MC3R, MC4R, MCHR1, MCHR2, MDK, MET, MIA, MICA, MICB, MIF, MLN, MLNR, MMP12, MMP9, MPL, MPO, MR1, MSR1, MSTN, MTNR1A, MTNR1B, MUC4, MUC5AC, MX1, MX2, MYDGF, NAMPT, NCK1, NCK2, NCOR2, NCR1, NCR2, NCR3, NDP, NDRG1, NEDD4, NENF, NEO1, NFAT5, NFATC1, NFATC2, NFATC3, NFATC4, NFKB1, NFKBIA, NFKBIB, NFKBIE, NFKBIZ, NFYA, NFYB, NFYC, NGF, NGFR, NLRX1, NMB, NMBR, NOD1, NOD2, NODAL, NOS1, NOS2, NOX1, NOX3, NOX4, NOX5, NPFF, NPPA, NPPB, NPPC, NPR1, NPR3, NPY, NR0B1, NR0B2, NR1D1, NR1D2, NR1H2, NR1H3, NR1H4, NR1I2, NR1I3, NR2C1, NR2C2, NR2E1, NR2E3, NR2F1, NR2F2, NR2F6, NR3C1, NR3C2, NR4A1, NR4A2, NR4A3, NR5A1, NR5A2, NR6A1, NRAS, NRG1, NRG2, NRG3, NRG4, NRP1, NRP2, NRTN, NTF3, NTF4, NTS, NUDT6, OAS1, OASL, OBP2A, OBP2B, OGFR, OGN, OLR1, OPRD1, OPRK1, OPRL1, OPRM1, ORM1, ORM2, OSGIN1, OSM, OSMR, OSTN, OXT, OXTR, PAEP, PAK1, PAK2, PAK3, PAK4, PAK5, PAK6, PCSK1, PCSK2, PDCD1, PDF, PDGFA, PDGFB, PDGFC, PDGFD, PDGFRA, PDGFRB, PDGFRL, PDIA2, PDIA3, PDK1, PDYN, PENK, PF4, PF4V1, PGC, PGF, PGLYRP1, PGLYRP2, PGLYRP3, PGLYRP4, PGR, PGRMC2, PI15, PI3, PIK3CA, PIK3CB, PIK3CD, PIK3CG, PIK3R1, PIK3R2, PIK3R3, PIK3R5, PLA2G2A, PLAAT4, PLAU, PLAUR, PLCG1, PLCG2, PLSCR1, PLTP, PLXNA1, PLXNA2, PLXNA3, PLXNA4, PLXNB1, PLXNB2, PLXNB3, PLXNC1, PLXND1, PMCH, PML, PMP2, PNOC, POMC, PPARA, PPARD, PPARG, PPBP, PPIA, PPP3CA, PPP3CB, PPP3CC, PPP3R1, PPP3R2, PPP4C, PPY, PRDX1, PRDX2, PRF1, PRKCA, PRKCB, PRKCG, PRKCQ, PRL, PRLH, PRLHR, PRLR, PROC, PROCR, PROK1, PROK2, PRTN3, PSMB8, PSMC1, PSMC2, PSMC3, PSMC4, PSMC5, PSMC6, PSMD1, PSMD10, PSMD11, PSMD13, PSMD14, PSMD2, PSMD3, PSMD4, PSMD5, PSMD6, PSMD7, PSMD8, PSME1, PSME2, PSME3, PSPN, PTAFR, PTGDR, PTGDR2, PTGDS, PTGER1, PTGER2, PTGER3, PTGER4, PTGFR, PTGS2, PTH, PTH1R, PTH2, PTH2R, PTHLH, PTK2, PTK2B, PTN, PTPN11, PTPN6, PTPRC, PTX3, PYY, QRFP, R3HDML, RABEP1, RABEP2, RAC1, RAC2, RAC3, RAET1E, RAET1G, RAET1L, RAF1, RARA, RARB, RARG, RASGRP1, RASGRP3, RBP1, RBP2, RBP4, RBP5, RBP7, REG1A, REG3G, RELA, RELB, RETN, RETNLB, RFX5, RFXANK, RFXAP, RHOA, RIGI, RLN1, RLN2, RLN3, RNASE2, RNASE3, RNASE7, RNASEL, ROBO1, ROBO2, ROBO3, RORA, RORB, RORC, RSAD2, RXFP1, RXFP2, RXFP3, RXRA, RXRB, RXRG, S100A1, S100A10, S100A11, S100A12, S100A13, S100A14, S100A16, S100A2, S100A3, S100A5, S100A6, S100A7, S100A7A, S100A8, S100A9, S100B, S100G, S100P, S100Z, S1PR1, S1PR2, SAA1, SAA2, SBDS, SCG2, SCGB3A1, SCT, SCTR, SDC1, SDC2, SDC3, SDC4, SECTM1, SEM1, SEMA3A, SEMA3B, SEMA3C, SEMA3D, SEMA3E, SEMA3F, SEMA3G, SEMA4A, SEMA4B, SEMA4C, SEMA4D, SEMA4F, SEMA4G, SEMA5A, SEMA5B, SEMA6A, SEMA6B, SEMA6C, SEMA6D, SEMA7A, SEMG1, SEMG2, SEPTIN7, SERPINA3, SERPIND1, SFTPA1, SFTPA2, SFTPD, SH2D1A, SH2D1B, SH3BP2, SHC1, SHC2, SHC3, SHC4, SKIC2, SLC10A2, SLC11A1, SLC22A17, SLC29A3, SLC40A1, SLIT1, SLIT2, SLPI, SLURP1, SOCS1, SOCS3, SOD1, SORT1, SOS1, SOS2, SP1, SPAG11A, SPAG11B, SPINK5, SPP1, SRC, SST, SSTR1, SSTR2, SSTR5, STAB2, STAT1, STAT3, STC1, STC2, STING1, SYK, SYTL1, TAC1, TACR1, TAFA1, TAFA2, TAFA3, TAFA4, TAFA5, TANK, TAP1, TAP2, TAPBP, TAPBPL, TBK1, TCF7L2, TCHHL1, TEC, TEK, TFR2, TFRC, TG, TGFA, TGFB1, TGFB2, TGFB3, TGFBR1, TGFBR2, TGFBR3, THBS1, THPO, THRA, THRB, TIE1, TINAGL1, TK2, TKFC, TLR1, TLR2, TLR3, TLR4, TLR7, TLR8, TMPRSS6, TMSB10, TMSB15A, TMSB15B, TMSB4X, TMSB4Y, TNC, TNF, TNFAIP3, TNFRSF10A, TNFRSF10B, TNFRSF10C, TNFRSF10D, TNFRSF11A, TNFRSF11B, TNFRSF12A, TNFRSF13B, TNFRSF13C, TNFRSF14, TNFRSF17, TNFRSF18, TNFRSF19, TNFRSF1A, TNFRSF1B, TNFRSF21, TNFRSF25, TNFRSF4, TNFRSF6B, TNFRSF8, TNFRSF9, TNFSF10, TNFSF11, TNFSF12, TNFSF13, TNFSF13B, TNFSF14, TNFSF15, TNFSF18, TNFSF4, TNFSF8, TNFSF9, TOR2A, TPM2, TPT1, TRAF3, TRH, TRHR, TRIM22, TRIM27, TRIM5, TRPC4AP, TSHB, TSHR, TSLP, TUBB3, TXK, TXLNA, TYK2, TYMP, TYROBP, UBR1, UBXN1, UCN, UCN2, UCN3, ULBP1, ULBP2, ULBP3, UMODL1, UNC93B1, UTS2, UTS2B, VAV1, VAV2, VAV3, VCAM1, VDR, VEGFA, VEGFB, VEGFC, VEGFD, VGF, VIM, VIP, VIPR1, VIPR2, VTN, WFDC2, WFIKKN1, WNT5A, XCL1, XCL2, XCR1, ZAP70, ZC3HAV1, ZC3HAV1L, ZYX
